Source: Rummagene, which extracts columns of genes from supplementary tables. Genes are given as human symbols even where the study used another organism, and not in the table's order.

Genes (1983): ABCB5, ABCF1, ABCG4, ABHD1, ABHD16A, ABRACL, ABT1, ACACB, ACAD10, ACBD4, ACD, ACMSD, ACOT13, ACP4, ACP5, ACSM4, ACTN1, ADAD2, ADAM11, ADAM19, ADAM20, ADAM21, ADCY3, ADGRF3, ADPRH, ADSL, ADSS1, AGAP4, AGAP6, AGBL5, AGER, AGPAT1, AGXT2, AHCYL2, AHNAK2, AIF1, AIMP1, AKAP11, AKAP19, AKT1, AKT1S1, ALDH16A1, ALDH2, ALG11, ALG2, ALG9, ALKBH2, AMN, AMPD1, AMPH, ANAPC7, ANGPTL4, ANGPTL6, ANGPTL8, ANKAR, ANKK1, ANKRD13A, ANKRD28, ANKRD65, ANKRD9, ANKS1A, ANKS6, ANLN, ANO9, ANP32B, AOAH, AP1M2, AP2A1, AP2A2, AP5B1, APOBEC3A, APOBEC3B, APOBEC3C, APOBEC3D, APOBEC3F, APOBEC3G, APOBEC3H, APOM, AQP8, ARCN1, ARF5, ARFGEF3, ARG2, ARGFX, ARHGAP22, ARHGAP23, ARHGAP27, ARHGAP31, ARHGEF11, ARHGEF16, ARHGEF2, ARHGEF38, ARL11, ARL17A, ARL17B, ARL2, ARL5C, ARL8A, ARMC12, ARPC3, ASB16, ASCL5, ASH1L, ASNSD1, ASPDH, ASPG, ASPM, ASXL2, ATAD2B, ATAD3A, ATAD3B, ATAD3C, ATAT1, ATF4, ATF5, ATF6B, ATF7IP2, ATG2A, ATG4D, ATL3, ATN1, ATP1A1, ATP2A2, ATP2C2, ATP5MG, ATP5MJ, ATP6V0D1, ATP6V1D, ATP6V1F, ATP6V1G2, ATP7B, ATRAID, ATXN2, ATXN3, ATXN7L3, B3GALNT1, B3GALT4, B3GALT6, B3GNT9, B4GALNT4, B4GALT4, BACE1, BAD, BAG5, BAG6, BAK1, BANF1, BATF2, BAX, BBS1, BCAN, BCAS2, BCAT2, BCL2L12, BCL9L, BCO2, BDH2, BEAN1, BET1L, BGLAP, BLTP3A, BNIP5, BRAP, BRD2, BRF1, BRIX1, BRMS1, BRPF3, BRSK2, BTBD6, BTBD7, BTD, BTG4, BTN1A1, BTN2A1, BTN2A2, BTN3A1, BTN3A2, BTN3A3, BTNL2, C10orf53, C10orf71, C11orf52, C11orf68, C11orf86, C12orf76, C13orf42, C14orf180, C16orf82, C16orf86, C16orf95, C19orf38, C19orf73, C19orf81, C1QL1, C1QTNF12, C1QTNF5, C1RL, C1S, C1orf141, C1orf159, C1orf174, C1orf53, C2, C2CD2L, C3orf80, C4A, C4B, C5orf52, C6orf136, C6orf15, C6orf47, C6orf62, CA11, CA7, CAB39L, CACNA1I, CACNA1S, CACNB1, CAD, CALM1, CALML6, CALU, CAMSAP2, CAPN1, CAPSL, CARD8, CARM1, CARMIL1, CARMIL2, CASC3, CASQ2, CATSPER1, CATSPERB, CATSPERZ, CAVIN2, CBFB, CBL, CBX1, CBX6, CBX7, CBY1, CCDC102B, CCDC136, CCDC159, CCDC180, CCDC27, CCDC28A, CCDC43, CCDC63, CCDC85B, CCDC88B, CCDC88C, CCHCR1, CCNL1, CCNL2, CCNT2, CCR7, CCS, CCT3, CD101, CD151, CD163, CD1A, CD1C, CD1D, CD1E, CD2, CD226, CD248, CD27, CD320, CD33, CD37, CD3D, CD3E, CD3G, CD4, CD58, CD5L, CD80, CD9, CDADC1, CDC14B, CDC27, CDC37, CDC42BPB, CDC42BPG, CDC42EP2, CDC6, CDCA3, CDCA4, CDCA5, CDCA7L, CDH1, CDH11, CDH16, CDH3, CDH5, CDHR5, CDK11A, CDK11B, CDK5RAP3, CDKN2D, CDSN, CENATAC, CEND1, CENPA, CENPE, CENPO, CENPT, CEP104, CEP164, CEP170B, CERS4, CES2, CES3, CES4A, CFAP68, CFAP74, CFAP91, CFB, CFH, CFHR1, CFHR3, CFL1, CGB2, CGB7, CGB8, CGREF1, CHAT, CHD4, CHGA, CHID1, CHTF8, CIAO2B, CIB4, CIBAR2, CIITA, CIMIP2C, CINP, CISD2, CISD3, CITED2, CKB, CKLF, CLBA1, CLDND2, CLEC11A, CLEC16A, CLIC1, CLINT1, CLMB, CLPS, CLPSL1, CLPSL2, CMTM1, CMTM2, CMTM3, CMTM4, CNIH2, COA8, COG6, COG8, COL11A2, COL15A1, COL3A1, COL5A2, COL5A3, COLQ, COPS7A, COPZ2, CORO2A, COTL1, COX16, COX17, COX4I1, COX8A, COX8C, CPLANE1, CPSF2, CPT1C, CPTP, CRABP2, CRACR2B, CRB1, CRHR1, CRIP2, CRISPLD2, CRYAB, CSDE1, CSF3, CSNK1E, CSNK2B, CSRP1, CST6, CTCF, CTRL, CTSD, CTSF, CTSV, CTSW, CTU1, CUTA, CUX2, CWC25, CXCR4, CXCR5, CXXC4, CYB5B, CYFIP2, CYP21A2, CYSLTR2, CYTH2, DAP3, DARS1, DAXX, DBF4B, DBP, DCAF5, DCAKD, DDAH2, DDR1, DDX17, DDX39B, DDX52, DDX54, DDX59, DDX6, DEAF1, DEF6, DENND1B, DENND2C, DEPDC1, DEXI, DFFB, DGKH, DGLUCY, DHDH, DHRS12, DHX16, DIRAS3, DIXDC1, DKK2, DKKL1, DLAT, DLEU7, DMC1, DNAAF1, DNAH11, DNAI4, DNAJB7, DNAJC15, DNAJC21, DNAJC27, DNAJC4, DNAJC5G, DNAL4, DND1, DNM2, DNMT1, DNMT3A, DOCK6, DOK6, DPAGT1, DPEP2, DPEP3, DPF2, DPH3, DPP3, DPYSL5, DRAP1, DRC1, DRC10, DRC12, DRD2, DRD4, DRGX, DSCAML1, DTNB, DTX1, DUS2, DUSP14, DUSP8, DXO, DYNC1H1, DYNC1LI2, DYNLT5, E2F4, EAF1, EBF1, EBPL, ECSIT, ECT2L, EDC4, EEPD1, EFCAB11, EFCAB13, EFEMP2, EFR3B, EFTUD2, EGFL8, EHBP1L1, EHD1, EHMT2, EIF1AD, EIF2S1, EIF3CL, EIF3G, EIF5, ELF1, ELF3, ELMO1, ELMO3, ELOF1, EMC10, EMC8, EMG1, EMILIN1, EMP2, EMP3, ENKD1, ENOX1, ENTHD1, EPDR1, EPOP, EPOR, EPS8L2, EPSTI1, ERBB2, ERCC6, ERCC6L2, ERH, ERP29, ESRP2, ESRRA, ETFB, ETV3, ETV3L, ETV7, EXD2, EXOC3L1, EXOC3L4, F13B, FAAP20, FAM124A, FAM170B, FAM171A2, FAM216A, FAM222A, FAM227A, FAM228A, FAM228B, FAM25C, FAM89B, FANCC, FANCE, FAU, FBLN5, FBXL12, FBXL20, FBXL8, FCGRT, FCRL1, FCRL2, FCRL3, FCRL5, FDX1, FDX2, FDXACB1, FERMT3, FGF21, FHOD1, FIBP, FKBP1B, FKBP2, FKBPL, FLNC, FLOT1, FLRT1, FMNL1, FNDC3A, FNDC9, FOSL1, FOXC2, FOXE1, FOXF1, FOXL1, FOXN4, FOXO1, FPR1, FPR2, FPR3, FRMD8, FRMPD2, FSCN3, FSTL1, FTL, FUT1, FUT2, FUZ, FXYD2, FXYD6, FZD2, G6PC3, GABBR1, GABBR2, GABRD, GADD45A, GAL3ST3, GALNT12, GALNT15, GALNT16, GAPDH, GAREM2, GARIN1A, GARIN1B, GARIN2, GARIN5A, GATD1, GCC1, GCKR, GDAP2, GDF3, GFAP, GFM1, GFOD2, GINS2, GIT2, GJC1, GLMP, GLS, GLTP, GMNN, GNB1, GNB3, GNG12, GNL1, GOLGA5, GON4L, GON7, GOSR2, GPANK1, GPATCH4, GPATCH8, GPHA2, GPHN, GPN3, GPNMB, GPR132, GPR137, GPR141, GPR156, GPR162, GPR179, GPR25, GPR32, GPR37L1, GPR68, GRAP2, GRB7, GRIN2A, GRIN2D, GRM4, GRM8, GRN, GRWD1, GSDMA, GSDMB, GSE1, GSG1L, GSK3B, GSPT1, GSTCD, GTF2E1, GTF2H4, GTF3C1, GTF3C2, GTPBP1, GULP1, GYS1, H1-2, H1-3, H1-4, H1-5, H1-6, H2AC11, H2AC15, H2AC4, H2AC6, H2AC8, H2AX, H2BC1, H2BC11, H2BC12, H2BC15, H2BC17, H2BC5, H3C1, H3C10, H3C12, H3C2, H3C3, H3C4, H3C6, H4C1, H4C11, H4C12, H4C13, H4C2, H4C3, H4C4, H4C5, H4C6, H4C8, HABP4, HACL1, HADHA, HADHB, HAPLN2, HAS1, HAS3, HAVCR1, HDAC5, HDGF, HEBP2, HECA, HECTD4, HERPUD2, HES5, HEXIM1, HEXIM2, HFE, HGD, HIBCH, HIGD1B, HILPDA, HINFP, HLA-A, HLA-B, HLA-C, HLA-DMA, HLA-DMB, HLA-DOA, HLA-DOB, HLA-DPA1, HLA-DPB1, HLA-DQA1, HLA-DQA2, HLA-DQB1, HLA-DQB2, HLA-DRA, HLA-DRB1, HLA-DRB5, HLA-E, HLA-F, HLA-G, HMBS, HMGA1, HMGN4, HNRNPM, HOATZ, HOXB2, HOXB3, HOXB4, HOXB6, HOXB7, HRAS, HRC, HROB, HS3ST4, HSD11B2, HSD17B14, HSD17B3, HSD17B8, HSDL1, HSF4, HSP90AA1, HSPA1A, HSPA1B, HSPA1L, HSPB2, HVCN1, HYCC1, ICAM1, ICAM3, ICAM5, IER3, IFFO1, IFI16, IFITM1, IFITM10, IFITM2, IFITM3, IFITM5, IFNGR1, IFT172, IFT46, IFT80, IFT81, IGFBP4, IGFN1, IGLON5, IGSF11, IGSF3, IKZF3, IL10RA, IL12A, IL12RB2, IL18, IL20RA, IL21R, IL4I1, IL4R, IL6, IL7R, ILF3, ILRUN, IMPDH1, INAVA, INF2, ING4, INPP1, INSRR, INTS11, INTS12, INTS6, IP6K3, IPO9, IQCB1, IQCJ-SCHIP1, IQGAP3, IRF3, IRF5, IRF7, IRF8, ISG20L2, ITGA2B, ITGB3, ITGB8, ITK, ITM2B, ITPK1, ITPR3, ITSN2, IZUMO1, JAG2, JAML, JOSD1, JOSD2, JUP, KANK2, KANK3, KANSL1, KASH5, KAT5, KATNIP, KBTBD6, KBTBD7, KCNA7, KCNC3, KCNG4, KCNJ14, KCNJ4, KCNK13, KCNK3, KCNK4, KCNK7, KCNRG, KCTD10, KCTD19, KCTD20, KDELR1, KDELR3, KDM8, KEAP1, KHK, KIAA0513, KIF14, KIF18B, KIF21B, KIF26A, KIF3C, KIFC1, KIRREL1, KLC1, KLC2, KLHDC10, KLHL29, KLHL36, KLHL7, KLK1, KLK10, KLK11, KLK12, KLK14, KLK15, KLK2, KLK3, KLK4, KLK5, KLK6, KLK7, KLK8, KMT2A, KPNA3, KPNA4, KPNB1, KRI1, KRT10, KRT12, KRT17, KRT19, KRT20, KRT222, KRT23, KRT24, KRT25, KRT27, KRT31, KRT32, KRT34, KRT36, KRT39, KRT40, KRTAP1-1, KRTAP1-4, KRTAP1-5, KRTAP16-1, KRTAP3-2, KRTAP3-3, KRTAP4-16, KRTAP4-2, KRTAP4-6, KRTAP4-8, KRTAP5-1, KRTAP5-4, KRTAP5-5, KRTAP9-4, KRTAP9-6, KRTAP9-7, KRTCAP3, LAD1, LAG3, LAMTOR2, LASP1, LASP1NB, LAYN, LCAT, LCMT1, LCT, LDLR, LEKR1, LEMD2, LEP, LEPR, LGALS12, LGMN, LGR6, LHB, LHFPL5, LHFPL6, LHX9, LIG1, LIN7B, LITAF, LMBRD2, LMNA, LMNTD2, LMOD1, LPAR5, LRFN4, LRRC18, LRRC36, LRRC37A, LRRC37A2, LRRC3C, LRRC4, LRRC46, LRRC47, LRRC4B, LRRC56, LRRC58, LRRC71, LSM11, LSM2, LST1, LTA, LTB, LTBP3, LTBR, LXN, LY6G5B, LY6G5C, LY6G6C, LY6G6F, MAB21L3, MACC1, MACROD1, MAFF, MAJIN, MALSU1, MAMSTR, MAN1A2, MANBA, MAP3K11, MAP3K5, MAP3K9, MAP4K2, MAP7, MAPK13, MAPK14, MAPK8, MAPKAPK5, MAPRE3, MAPT, MARCHF2, MARK2, MARK3, MAS1L, MATCAP1, MATCAP2, MCAM, MCHR1, MCM6, MDC1, MEAK7, MED1, MED24, MED25, MED4, MED6, MED7, MEF2D, MEGF6, MEIOC, MEN1, METTL25B, METTL2B, METTL6, MEX3A, MFSD1, MFSD2B, MFSD6, MGAT3, MGAT5, MIB2, MICA, MICB, MIEF1, MIEN1, MIER1, MLF1, MLLT6, MLN, MMAB, MMEL1, MMP23B, MNDA, MOB2, MOG, MOK, MORN1, MPIG6B, MPV17, MPZL2, MPZL3, MRPL10, MRPL11, MRPL20, MRPL23, MRPL24, MRPL4, MRPL45, MRPL49, MRPL51, MRPS18B, MRPS31, MRTFA, MSH5, MSL1, MSMB, MSTN, MSTO1, MTA1, MTHFSD, MTRF1, MUC16, MUC2, MUC21, MUC22, MUC6, MUCL3, MUS81, MVK, MXRA8, MYBPC2, MYH14, MYL2, MYL4, MYO1B, MYO1F, MYO1H, NAA16, NAA25, NAA40, NAALADL1, NAB1, NABP1, NADK, NADK2, NAE1, NAGS, NANS, NAPSA, NAV1, NAXE, NCAM1, NCAPD2, NCBP1, NCOA1, NCOA4, NCR3, NDUFA7, NDUFB1, NDUFB4, NECTIN1, NEK7, NELFE, NEMP2, NES, NEU1, NEUROD2, NFAT5, NFATC3, NFE2L1, NFKB1, NFKBIL1, NGF, NGLY1, NHERF4, NHLH2, NHSL1, NIP7, NIPAL4, NKAPD1, NKAPL, NKG7, NKIRAS1, NLRP6, NLRX1, NMD3, NME8, NMT1, NOB1, NOL3, NOP2, NOSIP, NOTCH4, NPAS4, NPEPPS, NPIPB6, NPNT, NPTXR, NQO1, NR1D1, NR1D2, NR1H2, NR1I2, NR5A2, NRAS, NRBP1, NRDE2, NRF1, NRM, NRN1L, NRXN2, NSF, NSMCE1, NTF3, NTF4, NTN5, NTRK1, NUBP1, NUCB1, NUDT14, NUDT15, NUDT22, NUDT3, NUP155, NUP42, NUP62, NUTF2, NUTM2G, OAF, OAS1, OAS2, OAS3, ODAD1, ODAD3, OGDHL, OLFM2, OLIG3, OPN1SW, OR12D2, OR14J1, OR2B8, OR2H2, OR2I1, OR2J2, OR2J3, OR2W1, OR6K3, OR6N1, OR7D2, OR7D4, ORMDL1, ORMDL3, OSBPL7, OSGEPL1, OST4, OTOF, OTUB1, OVOL1, OXNAD1, OXSM, P2RY11, PACS1, PACS2, PACSIN1, PAFAH1B2, PALS1, PANK4, PAQR6, PARD6A, PARG, PBX2, PC, PCGF2, PCNX1, PCNX3, PCSK7, PDE4A, PDE4B, PDF, PDGFB, PDP2, PEAR1, PELI3, PERP, PEX10, PEX5, PEX7, PFDN6, PFN4, PGAP3, PGBD1, PGBD3, PGGHG, PHAF1, PHB2, PHETA1, PHF1, PHF11, PHLDA3, PHLDB1, PHRF1, PIANP, PICK1, PIDD1, PIGH, PIH1D1, PIH1D2, PIN1, PIP4K2B, PKP1, PKP3, PLA1A, PLA2G15, PLA2G4C, PLA2G6, PLAAT2, PLAAT3, PLAAT5, PLBD2, PLCB3, PLCD3, PLCH2, PLCL2, PLD4, PLEK2, PLEKHA4, PLEKHD1, PLEKHG4, PLEKHH1, PLEKHM1, PLXDC1, PMF1, PMS1, PNKP, PNMT, PNPLA1, PNPLA2, PNPO, POGLUT1, POLA2, POLD1, POLQ, POLR1F, POLR1H, POLR2F, POLR2L, POMC, POPDC2, POU2AF1, POU2AF2, POU2AF3, POU2F3, POU5F1, PPA2, PPAN, PPARD, PPFIA3, PPM1G, PPM1L, PPP1CC, PPP1R11, PPP1R12B, PPP1R13B, PPP1R14B, PPP1R15A, PPP1R18, PPP1R1B, PPP2R1B, PPP2R5B, PPP2R5C, PPP3CA, PPP4R3A, PPT2, PPTC7, PRAM1, PRCC, PRDM16, PRDX5, PREB, PRKCSH, PRKCZ, PRLR, PRM1, PRM2, PRMT1, PRMT7, PRR12, PRR15L, PRR3, PRR33, PRRC2A, PRRG2, PRRT1, PRRT4, PRSS16, PRXL2B, PRXL2C, PSG1, PSKH1, PSMB10, PSMB3, PSMB8, PSMB9, PSMC1, PSMD13, PSMD3, PSORS1C1, PSORS1C2, PTCH1, PTDSS2, PTGFRN, PTOV1, PTPN20, PTPN7, PTPRC, PTRHD1, PTS, PTX3, PWWP2A, PXT1, PYGM, QTRT1, RAB10, RAB11B, RAB1B, RAB25, RAB3D, RAB3GAP1, RABL3, RAD1, RAD51B, RAD9B, RAI14, RANBP10, RANBP3L, RAPGEF5, RAPGEFL1, RARA, RARB, RARRES1, RASAL1, RASGRP2, RASIP1, RASSF7, RAVER1, RB1, RBM14, RBM28, RBM4, RBM4B, RBP5, RCBTB1, RCBTB2, RCE1, RCN3, RCOR1, RCOR2, RD3L, RDH11, RDH12, RDH8, RELA, REPS1, RER1, RFTN1, RGCC, RGL2, RGL3, RHBG, RHOD, RIC8A, RIN1, RIN3, RING1, RIPOR1, RIPOR2, RIT1, RITA1, RMI2, RNASEH2B, RNASEH2C, RNF145, RNF214, RNF26, RNF39, RNF5, RNH1, RNPEP, RPE65, RPH3A, RPL10A, RPL13A, RPL15, RPL18, RPL19, RPL23, RPL3, RPLP2, RPP21, RPRML, RPS10, RPS11, RPS18, RPS19BP1, RPS25, RPS28, RPS6KA4, RPS6KA5, RRAD, RRAS, RSL1D1, RSRC1, RTN3, RTTN, RUNDC3A, RUVBL2, RXFP4, RXRB, S1PR2, S1PR5, SAC3D1, SACK1E, SACK1F, SAPCD1, SART1, SATB1, SAXO3, SBK1, SCAF1, SCAND3, SCGB1C1, SCGN, SCHIP1, SCN2B, SCN4B, SCNN1D, SCRN2, SCT, SCUBE3, SCYL1, SDHD, SDSL, SEC61B, SELENOI, SEMA4A, SEPTIN7, SERBP1, SERPINE3, SETDB2, SF1, SF3B2, SF3B6, SFRP4, SFTA2, SGCD, SGIP1, SGSM3, SH2B3, SH2D2A, SH3BP5, SHANK1, SHFL, SHISA4, SHOX2, SIDT2, SIGIRR, SIGLEC10, SIGLEC11, SIGLEC12, SIGLEC14, SIGLEC16, SIGLEC5, SIGLEC7, SIGLEC8, SIGLEC9, SIK2, SIKE1, SIPA1, SIPA1L1, SIRT3, SIVA1, SKAP1, SKI, SKIC2, SKP2, SLC10A1, SLC12A4, SLC16A8, SLC17A1, SLC17A2, SLC17A3, SLC17A4, SLC17A7, SLC18A3, SLC1A3, SLC22A10, SLC22A11, SLC22A15, SLC22A25, SLC22A9, SLC24A4, SLC25A15, SLC25A17, SLC25A22, SLC25A39, SLC25A44, SLC25A45, SLC26A8, SLC29A2, SLC30A3, SLC35D1, SLC35D2, SLC35D3, SLC35E2B, SLC35F6, SLC37A4, SLC39A7, SLC39A8, SLC39A9, SLC40A1, SLC44A2, SLC44A4, SLC4A1, SLC5A6, SLC6A16, SLC7A6, SLC7A6OS, SLC8A3, SLC8B1, SLC9A5, SLC9B1, SLC9B2, SMARCA4, SMARCE1, SMC4, SMG5, SMIM29, SMIM47, SMKR1, SMO, SMOC1, SMPD3, SND1, SNN, SNRNP70, SNRPC, SNTB2, SNX11, SNX15, SNX17, SNX29, SNX32, SOCS1, SOCS6, SOCS7, SOX30, SP2, SP4, SP6, SPACA4, SPAG17, SPATA31H1, SPATA32, SPC24, SPDEF, SPDYC, SPEF2, SPHK2, SPIB, SPINDOC, SPMAP1, SPPL2C, SPRYD7, SPSB2, SPTA1, SPTBN2, SPTSSB, SRCIN1, SRPK1, SRSF5, SSR2, SSU72, ST13, STAC2, STARD3, STARD3NL, STAT1, STAT4, STEAP1B, STH, STIP1, STRIP2, STXBP5L, SUCLA2, SULT2B1, SUN2, SUSD6, SYNGR1, SYNGR4, SYNJ2BP, SYNRG, SYT3, SYT8, SYVN1, TAB1, TACR3, TADA2A, TAF11, TAF1C, TAGLN, TALDO1, TANGO6, TAP1, TAP2, TAPBP, TAPBPL, TAS1R3, TBC1D17, TBC1D2, TBC1D3, TBC1D3F, TBC1D5, TBCK, TBKBP1, TBX15, TBX20, TBX21, TC2N, TCAP, TCF19, TCHP, TCP11, TCTN1, TDP1, TDRD7, TDRD9, TEAD2, TEAD3, TECPR2, TEDC1, TEKT5, TENT5C, TERB1, TERF2, TET2, TEX12, TEX55, TGFBR1, THAP11, THG1L, THRA, THRB, THSD7B, THY1, TIGD3, TIMD4, TIMM17A, TIMM23, TIMM23B, TIMM29, TIMM8B, TIMMDC1, TIPARP, TK2, TLCD5, TM7SF2, TMED1, TMED6, TMEFF2, TMEM101, TMEM116, TMEM143, TMEM151A, TMEM163, TMEM179, TMEM184B, TMEM196, TMEM205, TMEM208, TMEM214, TMEM229B, TMEM240, TMEM25, TMEM273, TMEM39A, TMEM52, TMEM79, TMEM80, TMEM9, TMOD1, TMPRSS13, TMPRSS4, TMUB2, TNF, TNFAIP2, TNFAIP3, TNFRSF14, TNFRSF17, TNFRSF18, TNFRSF4, TNFSF11, TNNI1, TNNT2, TNNT3, TNPO3, TNRC6B, TNXB, TOLLIP, TOMM22, TOMM7, TOP2A, TOP2B, TOP6BL, TP53I3, TP73, TPCN1, TPI1, TPPP3, TPRG1L, TRADD, TRAF3, TRAFD1, TRAPPC4, TREH, TRIM10, TRIM13, TRIM14, TRIM15, TRIM26, TRIM27, TRIM29, TRIM31, TRIM33, TRIM38, TRIM39, TRIM40, TRIM45, TRIM54, TRIM59, TRIP11, TRMO, TRMT112, TRMT61A, TRPM4, TRPT1, TRPV4, TSACC, TSBP1, TSHB, TSKS, TSNAXIP1, TSPAN16, TSPAN2, TSPAN33, TSPAN4, TSTD2, TTC1, TTC12, TTC23L, TTC24, TTC34, TTC36, TTC7B, TTC9, TTF2, TTLL10, TTLL6, TULP1, TULP2, TVP23A, TXLNB, TXNDC11, TYK2, UBE2D3, UBE2E1, UBE2E2, UBE2H, UBE2J2, UBE2T, UBE3B, UBE4A, UBLCP1, UBQLN4, UBR7, UBXN2A, UBXN4, UGT3A2, UNC79, UNG, UPK1B, UPK2, UQCC2, USP10, USP2, USP30, UTP4, VAMP1, VANGL1, VARS1, VARS2, VEGFB, VEPH1, VPS11, VPS29, VPS4A, VPS52, VRK3, VSIG10L, VSTM4, VTCN1, VTI1B, VWA1, VWA7, VWA8, VWF, WARS2, WBP4, WDCP, WDFY2, WDFY4, WDR20, WDR3, WDR46, WDR70, WDR75, WFDC1, WHR1, WIPF2, WLS, WNT3, WNT9B, WRAP73, WWP2, XPA, XPNPEP3, XPO6, XRCC3, YIF1A, YIPF2, YY1AP1, ZBTB12, ZBTB22, ZBTB41, ZBTB9, ZC3H7A, ZDHHC1, ZDHHC24, ZDHHC7, ZFP36L1, ZFP57, ZFP90, ZFPL1, ZFTA, ZFYVE21, ZFYVE26, ZGLP1, ZKSCAN2, ZKSCAN3, ZKSCAN4, ZKSCAN8, ZNF114, ZNF121, ZNF136, ZNF165, ZNF175, ZNF177, ZNF184, ZNF20, ZNF266, ZNF281, ZNF311, ZNF317, ZNF322, ZNF350, ZNF367, ZNF384, ZNF391, ZNF414, ZNF426, ZNF439, ZNF440, ZNF441, ZNF473, ZNF491, ZNF510, ZNF513, ZNF558, ZNF559, ZNF560, ZNF561, ZNF562, ZNF577, ZNF613, ZNF615, ZNF625, ZNF627, ZNF649, ZNF653, ZNF69, ZNF700, ZNF76, ZNF763, ZNF782, ZNF800, ZNF839, ZNF844, ZNF846, ZNF878, ZNHIT2, ZPBP2, ZRANB3, ZSCAN12, ZSCAN16, ZSCAN23, ZSCAN31, ZSCAN9, ZSWIM9
Column: ijmsv22p1344s3.xlsx-PBC_Lung-mol_name

Paper: PMC11898843 (part 2 of 7)
